Gene lists read by software from the paper's tables and supplementary files (Rummagene). Names were converted to human gene symbols, whatever the organism studied; row order is not kept.

Genes (40): ARRDC2 BLOC1S3 CFAP45 CPNE8 CST11 CSTL1 ENOX1 FABP9 FAM241A FITM2 GTSF1 LARGE2 MGAT5B OLFM2 OR11H4 OR2AE1 OR2C3 OR2J2 OR2L13 OR4C6 OR4E2 OR4S2 OR6F1 OR7C1 OR8D1 RAVER2 RNF121 SCFD2 TMCO5A TMED8 TMEM120A TMEM120B TMEM151A TMEM161B TMEM181 TMEM218 TMEM87B TSPAN19 ZNF385D ZSWIM9
Column: genes-12-00542.nxml--Common_Gene
Caption: permutation testing, 42 genes were identified with common associations between Alzheimer’s disease and OSA (**Table 2**)  The list of common driver genes identified by NICDNRG1TSPAN18LPAR1ARRB1LPAR1, SGCDLPAR1, TSPAN18PTGER3AHDC1FABP4MPHOSPH6NBAS

Genes (23): ADAM10 CHRM1 CNKSR3 DKKL1 FABP2 HEATR4 HSPB1 ITGB2 MC1R NARS2 PCDH11X PTAFR RNF4 RPS6KB1 SH3RF1 SLC30A7 TMED9 TSPAN16 TUBB1 UBXN11 VKORC1 ZNF804A ZP3
Column: genes-12-00542.nxml--Dementia_Genes

Genes (9): AHDC1 ARRB1 FABP4 LPAR1 MPHOSPH6 NBAS NRG1 PTGER3 TSPAN18
Column: genes-12-00542.nxml--Osa_Genes

Paper: PMC8069301
